Paper: PMC5806102
Gene lists read by software from the paper's tables and supplementary files (Rummagene). Names were converted to human gene symbols, whatever the organism studied; row order is not kept.

Column: CAM4-7-344.nxml--Gene_pair_1
Caption: In the training set, there were a total of 300 GC patients (**1**)  Signature informationMIR6756RAB11FIP4RBPMS2RPS27LTPMTTNFRSF11A
Genes (6): IPMK, TMEM245, PBX3, CES1, ACOT7, NES

Column: CAM4-7-344.nxml--Gene_pair_2
Caption: In the training set, there were a total of 300 GC patients (**1**)  Signature informationMIR6756RAB11FIP4RBPMS2RPS27LTPMTTNFRSF11A
Genes (5): TPMT, RAB11FIP4, RBPMS2, RPS27L, TNFRSF11A
